Gene lists read by software from the paper's tables and supplementary files (Rummagene). Names were converted to human gene symbols, whatever the organism studied; row order is not kept.

Genes (15): GLP1R RPLP0 NFKB2 G6PC1 CYP2E1 ACACA PPARA GCK TNF FASN PCK1 NFKB1 PPIA ACADL ACACB
Column: 41467_2024_52258_MOESM1_ESM.pdf-0-Gene

Genes (13): FABP4 IL10 EBF2 CXCL10 CD36 PNPLA3 CCL2 PPARG IL12A IL6 ADIPOQ LPL LEP
Column: 41467_2024_52258_MOESM1_ESM.pdf-0-Gene_1

Genes (5): LIPE LEP SLC27A1 IL6 SLC2A4
Column: 41467_2024_52258_MOESM4_ESM.xlsx-Fig2e-Statistic_method; 41467_2024_52258_MOESM6_ESM.xlsx-Fig2e-Unnamed_0

Genes (5): NFKB2 GCK NFKB1 PCK1 SREBF1
Column: 41467_2024_52258_MOESM4_ESM.xlsx-Fig2f-Statistic_method; 41467_2024_52258_MOESM4_ESM.xlsx-Sup_Fig4d-Statistic_method; 41467_2024_52258_MOESM6_ESM.xlsx-Fig2f-Unnamed_0; 41467_2024_52258_MOESM6_ESM.xlsx-Sup_Fig4d-Unnamed_0

Genes (6): GLP1R IL6 LIPE SLC27A1 SLC2A4 LEP
Column: 41467_2024_52258_MOESM4_ESM.xlsx-Fig4c-Statistic_method; 41467_2024_52258_MOESM6_ESM.xlsx-Fig4c-Unnamed_0

Genes (10): CYP2E1 PCK1 NFKB2 ACACB FASN NFKB1 ACADL ACACA SREBF1 GCK
Column: 41467_2024_52258_MOESM4_ESM.xlsx-Fig4e-Statistic_method; 41467_2024_52258_MOESM6_ESM.xlsx-Fig4e-Unnamed_0

Genes (10): CYP2E1 FASN ACACB PCK1 NFKB2 NFKB1 GCK ACADL TNF ACACA
Column: 41467_2024_52258_MOESM4_ESM.xlsx-Fig4k-Statistic_method; 41467_2024_52258_MOESM6_ESM.xlsx-Fig4k-Unnamed_0

Genes (9): SLC27A2 NFKB2 ACACA NFKB1 ACADL CD36 PCK1 TNF FASN
Column: 41467_2024_52258_MOESM4_ESM.xlsx-Sup_Fig3h-Statistic_method; 41467_2024_52258_MOESM6_ESM.xlsx-Sup_Fig3h-Unnamed_0

Genes (9): SLC2A4 PNPLA3 LEP EBF2 LPL LIPE FABP4 IL6 SLC27A1
Column: 41467_2024_52258_MOESM4_ESM.xlsx-Sup_Fig4a-Statistic_method; 41467_2024_52258_MOESM4_ESM.xlsx-Sup_Fig4b-Statistic_method; 41467_2024_52258_MOESM6_ESM.xlsx-Sup_Fig4a-Unnamed_0; 41467_2024_52258_MOESM6_ESM.xlsx-Sup_Fig4b-Unnamed_0

Genes (6): CCL2 IL12A IL10 CD36 CXCL10 IL6
Column: 41467_2024_52258_MOESM4_ESM.xlsx-Sup_Fig4e-Statistic_method; 41467_2024_52258_MOESM6_ESM.xlsx-Sup_Fig4e-Unnamed_0

Genes (6): TNF SLC27A1 ADIPOQ LEP SLC2A4 LIPE
Column: 41467_2024_52258_MOESM6_ESM.xlsx-Fig3e-Unnamed_0

Paper: PMC11393072
